Paper: PMC4987164
Gene lists read by software from the paper's tables and supplementary files (Rummagene). Names were converted to human gene symbols, whatever the organism studied; row order is not kept.

Column: v1.xml-Table_3-Gene_Symbol
Genes (100): NTPCR, TSFM, H1-3, SMYD1, KARS1, POR, RPS20, NEMF, SNRPF, RAB11FIP1, C2CD3, IDH3A, GNA12, P2RX4, CBX3, TSPYL5, HSD17B10, SRPRB, SMPDL3B, GLUD2, RABEP1, PABPN1, GPC4, PGAM4, NDUFS3, SLC25A1, LANCL1, CCDC47, EIF2S1, CTNNB1, TRIM2, NAPA, SORBS1, EFR3A, TUBA8, EFHD2, PPP1CC, CATSPERE, CEP290, PARK7, ATP4A, INF2, GNB3, N4BP3, KRT72, ESR1, ACYP1, KRT33B, DNAJA3, VIM, TUBB2A, GLUD1, THEM6, CCDC158, SPAG1, PAPSS1, COG3, MYZAP, KRT28, SPTB, DYSF, BID, ARF6, DNAJB11, PUF60, CD58, MAGOH, FLNC, NOTCH2NLA, TMOD2, PLEKHG3, CYC1, NELFE, SEMG1, PSME3, RAB39B, SMC4, KIFC1, ENAH, LMNB2, TMEM205, SF1, ITIH5, NOTCH2, RFFL, GIPC1, GNAQ, KHDRBS2, NME1, CCN2, KRT78, MYBPH, PDK3, TOMM70, KRT85, SP140L, CDC14A, RBBP7, THRAP3, LRRFIP1

Column: v1.xml-Table_4-Human_gene_symbol
Genes (63): SMC4, NTPCR, PLEKHG3, EIF2S1, CBX3, ENAH, SF1, COG3, RBBP7, P2RX4, SLC25A1, KARS1, SNRPF, VIM, SMPDL3B, RFFL, NDUFS3, ATP4A, C2CD3, KHDRBS2, FLNC, TSFM, INF2, GLUD1, TRIM2, PABPN1, GPC4, CYC1, HSD17B10, GNA12, DYSF, EFR3A, ACYP1, PGAM4, GNB3, ARF6, GNAQ, PAPSS1, DNAJA3, SRPRB, PDK3, CDC14A, PSME3, CCDC47, TOMM70, PUF60, MAGOH, SORBS1, SPAG1, IDH3A, THEM6, ESR1, LRRFIP1, SMYD1, N4BP3, H1-3, GIPC1, EFHD2, LMNB2, TUBB2A, CTNNB1, SPTB, TMEM205
